Paper: PMC11616469
Source: Rummagene, which extracts columns of genes from supplementary tables. Genes are given as human symbols even where the study used another organism, and not in the table's order.

Column: EJP-29-0-s012.pdf-0-RefSeq_Gene
Genes (10): CACNA2D3 CDC25C LPP MACC1 NME5 PCMTD2 PRR5 STEAP1B WNT8A ZNF385D

Column: EJP-29-0-s013.pdf-0-locus_gene
Genes (21): ADCYAP1R1 ADRA1A ARMC12 CHRNA5 CYP1A2 EDNRA FKBP5 GDF5 IL1R2 ITGB5 KCNB2 KCNK9 KDR MTHFR OPRM1 POC5 SCN11A SERPINA6 SUV39H2 TEAD1 TRPA1

Column: EJP-29-0-s013.pdf-1-TLL2
Genes (30): ABCC4 ACAN ADAMTS4 ADRA1A ASTN2 C8orf34 CHRNA5 CYP3A4 DYNC1I1 EDN1 ESR1 ESRRB FKBP5 GRIN2A HTR3A HTR3B KCNB2 KCNJ6 KCNK2 KNDC1 NOTCH3 OPRM1 RALGPS1 SCN9A SUV39H2 TNF TNFRSF1A TRPM6 VGLL4 ZSCAN25

Column: EJP-29-0-s013.pdf-2-ADRB2
Genes (30): ABAT ABCC2 ACAN ACO1 ADRB2 ANAPC4 ARRB2 ATP2C2 BUD23 C12orf60 CCR2 CHST3 DRD2 ESRRB HCRTR1 HTR3B ILRUN MTHFR MYT1L PATJ PDGFC RAMP1 SCN11A SLC27A6 SOD2 SUV39H2 TGFB1 TNFRSF11B TNFRSF1B TRPV1

Column: EJP-29-0-s013.pdf-3-CNR1
Genes (29): ACAN ADCYAP1R1 ADRB2 APOE CNR1 CYP19A1 DRD2 DRD3 ECM1 EDN1 ESR1 FOXP2 HLA-DPA1 HTR2A KCNJ6 KCNK2 MEF2D NMRAL1 NSRP1 OPRD1 PTGS2 RAMP1 RGS12 SCN9A SUV39H2 TAC1 TPH2 TRPC4 TRPV3

Column: EJP-29-0-s013.pdf-4-CTNNA2
Genes (34): ADARB2 ARID4A ARVCF B2M BUD23 CNR1 CP DRD2 ESR1 FGF18 GCH1 GSDMC HIC1 IL1R1 ITIH1 KCNJ6 MAML3 MARCHF4 MEF2D NOS1 POLE RAMP1 SCN5A SCN9A SERPINA6 SLC6A4 SMG6 SOX5 STAG1 STAT6 SUV39H2 SVEP1 TRPA1 TRPC4

Column: EJP-29-0-s013.pdf-5-KCNS1
Genes (30): ACAN ADCYAP1R1 ARL14EP CACNA1E CACNG2 CHRM3 CHRNA5 CLIC5 ESR1 ESR2 FTO GABRB1 IL10RB KCNB2 KCNJ6 KCNK2 MAML2 NFKBIA OPRM1 PRDM16 SLC44A2 SLC6A2 SUV39H2 TPH2 TRPC4 TRPM6 TRPV1 TSKU UBAP2 WWP2

Column: EJP-29-0-s013.pdf-6-ADRB1
Genes (32): ABCB1 ACAN BMP6 C17orf67 CACNA1E CACNG2 CFDP1 CLIC5 CNR1 CTSG ESR1 FAAH FKBP5 GABRB2 IL1B IL4 JAKMIP3 MAPK14 MTHFD1 MTR NCAM1 NOS3 NOTCH3 PDYN PLCE1 RAMP1 SCN11A SUV39H2 SYT16 TFRC TPH2 VDR

Column: EJP-29-0-s013.pdf-7-MSH2
Genes (34): ADAMTS5 ADAMTSL1 ADRA1D ALDH1A2 ARVCF ATP2C2 BDNF CACNA1E CACNA2D2 COL11A1 ESR1 FAF1 GABRR1 HTR2A IL6 IRF2BP1 KCNQ3 KIAA0040 MAP2K1 MLLT10 MTHFR NF1 NNMT RAMP1 SCN1A SERPINA6 SNAP47 SPON1 SUV39H2 TH TLR4 TPH2 TRPV1 TSPO

Column: EJP-29-0-s013.pdf-8-OPRM1
Genes (32): ACO1 ADRA1D BUD23 CACNB2 COMT ESR1 ESRRB FOXP2 HTR2A IL13 IL1B LTA MN1 MPDZ MPPED2 MTDH MTR NOS1 NOS3 POLR1C PRKN PTPRJ RAMP1 RUNX2 SCN9A SDK1 SLC39A8 STAT6 SUV39H2 TGFB1 TRPC4 ZNF555

Column: EJP-29-0-s013.pdf-11-HTR3B
Genes (34): ABCB1 ADAMTS5 ADRA2A ADRB1 AQP2 CACNA1A CACNB2 CNR1 CYP2B6 FOXP2 GABRB1 IL19 KCNB2 KCNK2 KCNK9 KCNN3 LVRN MTR NOS3 NRIP1 OPRD1 P3H2 PGR POMC PON1 RAMP1 SCN10A SMAD3 SPOCK2 SUV39H2 TLR2 TRPM6 TRPM8 TRPV3

Column: EJP-29-0-s013.pdf-12-LOC105375078
Genes (34): ADAMTS5 ADRA1D ARVCF ATP2C2 ATXN1 BAHCC1 C8orf34 CACNA1E CDCA3 CNR1 COMT CRHR2 DRD3 ESRRB GABRB1 GCH1 IL18RAP KCNK2 MAPK1 MTR NOS2 OPRD1 OPRK1 OPRM1 POLD3 SCN9A SLC24A3 SLC39A8 SUV39H2 TPH2 TRPV1 UTS2 YAP1 ZNF429

Column: EJP-29-0-s013.pdf-13-TXNRD2
Genes (35): ASTN2 COMT EREG F5 GABRB1 H1-0 HPSE2 HTR3A IL16 IL19 IRAG1 KCNN3 KCNS1 MAPK1 MMP17 MTR NACA2 NPSR1 NR3C1 NRP1 NUMB RNF144B RSU1 SCN9A SLC11A2 SLC6A2 SNAP25 SUV39H2 TGFA TPH1 TRPC1 TRPM6 TXNRD2 USP8 ZNF429

Column: EJP-29-0-s013.pdf-15-Unnamed_0
Genes (29): ATP2C1 CACNA1E COL27A1 COMT FAAH FHL5 GCH1 GRK3 HTR1A IL9 KCNJ3 KCNN3 MTR NCOR2 NGFR OPRK1 PHACTR1 PTGS2 SOX5 SUGCT SUV39H2 SYN3 TACR1 TPH2 TRPC1 TRPM8 TRPV1 TRPV2 WWP2

Column: EJP-29-0-s013.pdf-16-CRADD
Genes (37): AMIGO3 CACNA1A COL11A1 COMT EFNB2 ESR1 ESRRB FAAH FILIP1 GCH1 GRM7 HTR2A HTR3A IL18RAP INSR KCNA1 KCNJ6 KCNK5 KCNS1 KDM2A MEFV MTR MTRR NTSR1 PHACTR1 RETN RNF123 RNF213 SERPINA6 SUV39H2 SYNE1 TRPM8 TRPV1 TXNRD2 VDR VEPH1 YAP1

Column: EJP-29-0-s013.pdf-18-ESR1
Genes (29): ABCB1 ACAN ADAMTS4 ADARB2 ADH1B ADRB2 ANKK1 CALCA CIMAP2 COMT FNDC3B HFE HTR2A IFNG IL18RAP IL1A IQGAP1 KCND3 KCNJ6 KCNN3 MAPK1 PHACTR1 RAMP1 SCN5A SOX6 TAAR1 TACR1 TPH2 ZSCAN20

Column: EJP-29-0-s013.pdf-19-C8orf34
Genes (32): ADARB2 AOC1 BRWD1 CACNA2D3 CACNB2 CD247 CHRM3 CNR1 COMT CRHBP EDNRA GCH1 GNAS HCRTR2 HTR2A IL11 ILRUN KCNJ3 LRP1 NOS2 OPRD1 OPRM1 PCP2 RORA SCN5A SLC24A3 SOX5 STX1A SUV39H2 TRPV1 UGT2B7 UTRN

Column: EJP-29-0-s013.pdf-20-SLC6A2
Genes (33): AOC1 BDNF CACNB2 CAMK4 CHRNA1 CLIC5 COL11A1 CRHBP EDNRA ESR1 GCH1 GRK3 HPSE2 HTR2A IL10 IL12B IL19 IL1RN KCNK9 LTBP1 MMP9 MTRR OPRM1 PHACTR1 POLR1C RAMP1 RFLNA SCNN1A SLC6A2 TCP11 TG TRPV3 UGT2B7

Column: EJP-29-0-s013.pdf-21-Unnamed_0
Genes (39): ADRA1D BBX CACNB2 CDH18 CHLSN CHRNA5 CLOCK CNR1 COMT DCC DNAJA3 FGF10 IFRD1 IL19 IL37 KCNJ3 KCNK5 LRIG3 MAP2K6 MPPED2 NR3C1 OPRK1 OPRM1 P2RX7 POLR1C RNF213 SLC17A8 SLC24A3 SLC6A4 SPAG17 SUV39H2 TACC3 TAOK3 TNC TNF TRPV3 UGT2B7 VDR ZSCAN20

Column: EJP-29-0-s013.pdf-22-LOC105371394
Genes (8): CCDC190 CHRNA3 HTR2A MTR OPRM1 PHACTR1 POLR1C WSCD2
